Source: Rummagene, which extracts columns of genes from supplementary tables. Genes are given as human symbols even where the study used another organism, and not in the table's order.

Genes (317): C16orf90, GPA33, TMEM97, SLC46A2, EMG1, SEC22A, WNT1, BIN3, CA12, PRSS23, MAGI1, GRAMD1B, MKRN2, MYBL1, PTPRE, RAD50, EMB, IFIT1, CTLA4, AKIRIN2, ABRACL, TMEM117, LGALS12, TAMALIN, KCNK4, PDCD1, RBIS, ARSB, HUWE1, DHRS2, USP22, KNCN, UIMC1, CSRP2, P3H1, RING1, LDHB, CCRL2, FAM13B, ICA1, BCL2L2, TOP1, TBCB, HBEGF, TMX1, LBR, IFIT1B, CTSB, ITGB5, STON1, XPOT, KLHL14, NABP1, TXLNB, NUP188, OGFOD3, EHD1, HSF1, MCM6, MXD3, CEP350, USP43, RBM3, IKZF4, PDK3, DIAPH2, STAU1, PDE4B, HSP90B1, SGO1, ARPP19, GSK3B, LSM7, CCNYL1, SSBP1, SLX9, NCAPD3, CLDN18, CCL25, LAMP2, N4BP1, MNAT1, TFG, C1orf210, CAPSL, VSNL1, ITGAE, CD47, HLX, TMED6, PIK3R3, SPINT2, ANKRD50, CEP128, POLE, INTS5, SFMBT2, GTF2H1, STAT3, UNC13D, SPCS1, CCN2, IFI27, GLUL, CNGA1, SEL1L2, COX6C, C2orf15, PMAIP1, PMCH, CHST15, IMP3, SLCO3A1, CFAP61, SPIN1, PIM2, CFD, PSME3, AKAP8L, MORC2, ATP5MC2, CDK11B, GOLIM4, CFB, CAMSAP2, LTO1, TMEM140, LTA, GMPS, NGLY1, AP2S1, TSGA10, DNAJB12, TMC4, GATA2, ABTB3, CUL4A, BMX, BIN1, NUDT6, BRD9, RIGI, EHD3, ECHDC1, SNF8, SLC68A1, GSTM2, PPP1R3G, SLC12A7, CYP2S1, IL36R, PKD2, PHLDA1, FYB1, PTPN13, ABCB10, TMT1B, TRIB2, SLC29A3, ANKRD39, PTPRS, LDHA, KDM5C, SCCPDH, CD53, ATP5PB, SLC27A1, H2BC13, BPIFB2, BRAF, SLC35D1, SURF1, EPAS1, CHORDC1, XRCC1, TPI1, ANGPT2, ACOT9, DNAJC27, DZIP1, PPARD, DXO, XKRX, EFNB2, PDPN, OAS2, BACH2, TGFBI, ISYNA1, REN, TRIM14, CTSW, GPR146, LPGAT1, DAAM1, TK1, NANOS3, MAD2L1, RAB27A, LZIC, HAT1, FLNB, PREP, TSN, ARID4A, DNAI1, RELA, ZGRF1, CST7, IFITM1, CCR9, MYB, BCO2, KIFBP, SLC2A13, CSF2RA, TNFSF14, HPGDS, CRMP1, TRAPPC6A, CAPN3, CRYBG3, GAL3ST4, GZMB, DUSP6, PRPF38A, GUCY2D, SAMD15, DUSP22, MMP21, PDCD4, SLC7A4, OPTC, SPAG17, TMEM59L, MPPE1, DENND4A, RAPGEF1, LITAF, FAU, CCT2, ADAR, ABHD2, TMBIM1, CENPA, TET1, BCL2L1, KRTAP7-1, IFT57, PDE3B, KIFAP3, TMEM273, DTNB, RGL1, NIFK, SMC2, MARCKS, ATP1A3, SLC39A4, HLA-C, PCLAF, RPS29, FAM234B, SELP, SMAD7, SASH1, ZPBP2, C19orf67, CASC3, CTSC, MLLT6, PAG1, PLEKHA1, STMN1, SFN, GLRX, PRODH, WHRN, AMPH, EPHB2, KCNH6, TMEM106C, MGAT5, PRR11, IDS, OBI1, HPCAL1, LRTM2, TRIM16, EVL, DUSP28, PDK1, PATJ, ENTPD1, KCTD12, PRKN, SOAT2, PPOX, STK40, EPSTI1, CD70, IL2RA, GNA11, CBX7, MYCBP, LDAH, ZFP36L1, RAP1GAP2, TRPM6, BACC1, TOR4A, TF, FDCSP, HSP90AB1, CD37, EMC1, PHF1
Column: 41467_2021_22975_MOESM7_ESM.xlsx-4_Genesets_used-Unnamed_68
Caption: the core eTreg cell genes, including BATF, CCND2, CCR8, TNFRSF18, and VDR, (Supplementary Data **4**)  Supplementary Data 4

Genes (323): PTPRCAP, ME1, PIGZ, RDH10, MCM5, COMMD7, PNO1, CISH, RGS6, TSPAN4, ACTR1A, BCAP29, BPHL, FAS, ZSCAN26, SNRNP27, ANKIB1, TAF12, SCAF8, TMCC2, SHISA4, CD68, FAM8A1, FES, KLF11, IL18R1, TMEM14C, RTP4, MTMR4, SLC39A4, OTOA, CASP1, PDS5A, GPCPD1, MARCHF1, SLC35F2, CHRM4, DHX16, PLCB1, IGF2R, RILPL2, PPP1R1A, EXO1, CAMTA1, CFAP70, HMOX2, SPCS3, RARG, CENPF, PRIM2, TM6SF1, CD86, CDC34, MRPS28, IL12A, TRIM21, CD8A, TCF7, EDAR, KNL1, SNRPN, SOCS2, TREX1, CXCR4, GPR37, SLC6A5, NINJ2, BCO2, GINS2, CRADD, FXYD5, CTNNAL1, PLEKHJ1, MEIG1, LIPC, TSLIG3A, RAB1A, RDH12, EMC4, ARX, TAP2, CDC42SE1, UCHL3, HPF1, VAMP1, PDP1, TM7SF3, GBP1, AP3D1, CCN2, SMCO4, NIPA2, NOP53, SNAP23, LY75, TRAPPC2, CPEB2, C3orf70, SSBP2, FAAH, FGFR2, ATP8B3, C1QTNF7, PRF1, FEZ2, OGFRL1, ACSL1, NBDY, TDRP, KCNMB3, UGCG, NUCB1, OAS2, OVOL3, SLC16A8, DRAM1, ATP6V0B, NDNF, NFATC3, PLEKHA2, CCR2, TNIP3, CRBN, BLZF1, SP100, SLC6A1, C15orf62, F2R, ANAPC11, RING1, LDLRAD3, MAPKAPK3, PRR12, CD82, TMEM8B, NAV2, FAM110A, TMEM167A, TLR4, NKIRAS2, IRGM, ZC3H12B, VDAC1, UBE2M, HELB, KRT20, EPHX2, INPP5F, TPX2, ZNF512B, SRPK1, TRIP6, ATXN1L, SPRR2B, MAGED2, IGSF23, SUCO, MAGOHB, PERP, TMEM9B, ALCAM, PJA1, NRROS, FZD8, TXNDC5, ODC1, SLC4A4, TRIM54, SCN5A, GNPDA1, ST6GALNAC4, DIRAS3, STX16, IL2RB, EDNRB, ARK2N, TREML2, CCL22, TTC28, MRGPRD, MAD2L1, SLC38A5, TSC22D2, NDUFS3, BRD4, TOPORS, RHOB, NQO1, LIME1, MPP7, SHC4, MDFIC, DPY19L3, ARRB1, THYN1, BLK, SACK1D, CLASP2, RIN2, RFFL, NT5C2, WDR24, C1orf122, SYT16, HELLS, RCC1L, EPHA3, HIPK2, FA2H, CRELD2, ATP6V0D2, CAPZA3, IL17RB, HLA-F, PMP22, IQCE, POMP, DIP2B, MACC1, RCBTB2, CYBB, PRMT3, H4C12, EIF2AK3, GARRE1, SASH1, EIF4B, PHYHIP, CNP, CD93, EEF1D, SLC34A3, COMMD9, TTC13, ACVR1B, TRIP11, PSMD13, FHIP1B, TLE3, JAK3, CASP7, DCK, GBP4, HLA-DPB1, DKC1, DNAH7, RELT, JAK1, ANLN, MAN1C1, DDX39A, XKR8, IZUMO4, GK, POGLUT3, AFG3L2, CRIPTO, ARID5A, RSPH4A, PPEF1, CHMP1B, SELENOK, CCR9, BCL2L1, LCLAT1, HS3ST3B1, NEB, DZIP1, ALS2CL, TIPRL, CWC22, NUMB, RIPK1, HK2, PLSCR4, ARHGEF28, REG3A, LSR, MMP9, PLCD1, RNMT, MDC1, RPS6KA1, PPIP5K1, TMF1, SP3, TRIM17, FZD10, SLC6A14, ITGB1, TOMM22, FCGRT, MRPL15, SESTD1, UIMC1, TRAPPC5, SYNE2, NISCH, RAP2B, B3GNT2, EFHC1, NXPH3, MFHAS1, ERRFI1, MGAT1, HFE, LEAP2, SPESP1, YPEL5, DLGAP3, ADCK1, SOX7, VMA22, GREM2, HIF1A, TASOR, YPEL2, SNX9, RSL24D1, WDR75, ABCG5, CYTH3, TNFRSF10B
Column: 41467_2021_22975_MOESM7_ESM.xlsx-4_Genesets_used-Unnamed_69
Caption: the core eTreg cell genes, including BATF, CCND2, CCR8, TNFRSF18, and VDR, (Supplementary Data **4**)  Supplementary Data 4

Genes (320): NAPG, CACNA1D, SATB1, VCP, NELL2, MKI67, ADRA1A, PAX1, DNAJC12, TTC7A, SLC2A6, RAD18, LMAN2L, CRLF3, PRDM1, CTTNBP2NL, TNFSF13B, PGM2, NFIL3, TMEM182, MYC, UBE4A, SDC2, IQCK, CHRNG, BTBD3, ZFAND5, NCBP2AS2, GET1, TRPM6, SELL, CHST10, TMOD4, XKR9, DDOST, PRKCB, CACNB1, ATP11A, DYNLT2B, BCL2, TMEM109, DLGAP5, POPDC3, LAYN, CD84, LANCL3, TMCO4, ZIC4, SP1, H2AC15, H4C8, DNAJA4, CFLAR, TINF2, ABCB6, NAGA, TBC1D23, ZGRF1, CLEC2D, PPP6C, DUSP4, NR3C1, CEP350, GRK5, TMEM208, GAPDH, C4orf36, SLC46A1, MTMR11, PAICS, INSRR, TLR6, DUSP1, RSPH10B2, KIF3B, GARS1, HGSNAT, HAVCR2, SCAF4, AMPD3, PLAT, PATJ, FAM53B, ZNF772, CORO1C, TMEM256, SLC75A1, KLRC2, IQGAP3, EVC, LTO1, NUP93, CSTB, ATP6V1E1, TMBIM1, SPOPL, SMC2, FAM216B, LRRC1, DPP3, C1orf105, HIF1A, RBBP7, GUK1, EEIG1, CAPG, SQLE, ATG5, TNFSF12, SCN1A, RBP2, CMYA5, VPS54, TRIM21, TRMT10A, BRPF3, RAD23B, PDE7A, NTF3, PPA1, SMC5, SUSD6, POT1, ADTRP, PPM1L, UNC13A, BECN1, DENND1C, ALDH5A1, CRY1, ARFIP1, WNT4, CCR4, KIF23, CCR3, C19orf12, DSP, KRT85, PDE2A, GTPBP4, DCPS, LRRC15, COA5, NOPCHAP1, RABL2A, MTA3, ELP6, EMP3, WSB1, ADK, CD4, SOCS3, PARP16, GRIK1, NFKBIZ, POFUT4, COL5A1, RP9, CSPG5, GPRIN3, LYPD6B, VCAN, IGFBP3, TLE5, TIMP1, ATP10B, CNTLN, GTF2I, ZNF358, CC2D1B, CYRIA, MATK, OTUD4, MAPKAPK3, IGF2BP2, CPA1, GNL2, HADH, FABP2, MPZL2, UGCG, PYCR1, LXN, LYPLAL1, DNAJB13, XPNPEP1, IL23A, TSHZ1, RETREG1, STAT1, SDF2L1, TRUB1, DMAC1, UBE2Z, MPP1, DDX60, SCP2D1, TOE1, MYRFL, TNFSF10, DUS1L, ATXN1, ANXA2, ADAMTS6, GFM1, COLGALT1, PATL2, CTSS, TOP1, MAST3, SGTA, SH3BGRL, ZNF239, SS18, HEATR1, CENPN, TNFRSF25, TAC1, SLC25A32, NUP43, COL7A1, NINJ1, POLA1, BANP, VDR, EPSTI1, MAPK7, CD38, KHDRBS3, ZBTB42, CDKN2C, BIRC5, RAPGEF4, C6orf118, CBX7, NUCB2, KCNJ4, SETX, ARID5B, UCHL3, PLEKHN1, ST6GAL1, ARF5, TSPYL5, ACP3, GOLGA8H, FOXRED2, PDIA4, GPX2, SRXN1, IRX5, CARS2, RBM4B, DNPEP, PIN4, EIF3L, IFRD2, RNF19B, MRPS12, RPS15A, USP18, DBF4, RBM43, FNBP4, RNF182, ZDHHC3, PER3, NLRC5, LGMN, CACTIN, GRM8, NUDCD2, SLC6A4, OTUD5, HLA-F, RNF168, MALL, EMB, ZEB1, MCUB, GIMAP1, PCTP, FCHSD2, TMA16, SFXN3, GALM, MINPP1, OR10C1, SSBP3, KLC1, FOXM1, TMEM131, SGIP1, TSC22D4, GPR153, GPR171, HOPX, TRIM36, IQGAP1, TET3, H1-3, FMR1, TECPR1, TRAPPC6B, TLCD1, KATNAL1, UNC119B, DNTT, MAPK1IP1L, KDM6B, C1orf122, E2F8, TCEAL5, TBC1D8, NFKBIA, S1PR4, FOXP1, CHST11, NLRC3, TSACC
Column: 41467_2021_22975_MOESM7_ESM.xlsx-4_Genesets_used-Unnamed_70
Caption: the core eTreg cell genes, including BATF, CCND2, CCR8, TNFRSF18, and VDR, (Supplementary Data **4**)  Supplementary Data 4

Genes (319): RYR1, OLFM3, PLA2G2D, HLA-F, QPRT, DHX58, PROM1, CCL7, N4BP2, HNRNPA0, C9orf40, H1-5, MKNK2, NEIL1, SV2C, BYSL, PDE4A, HOMER1, FOXP3, MKRN1, SPACA1, UBE2L3, ITPKB, PML, CENPN, PCDHGB5, TNIP3, PCDHB10, ANK3, SLA, NOB1, CNMD, FAM174A, IFT20, KCNJ8, RAB6B, TAPBP, NUSAP1, GALNT1, LELP1, MCOLN2, TUBGCP4, NSD1, GAB3, SLC4A7, PFAS, AMDHD2, SNX3, LRP6, CCNG1, JARID2, ASNS, THEMIS, ENO4, ALDOC, LDHB, METTL6, GRID2IP, CD300A, CXCR6, MYL10, DARS2, TRIM14, GLIPR2, ZYG11B, PTBP1, TRAPPC8, SLC22A15, KIF18A, ADK, ATP6V1A, SHE, CENPL, ZBTB47, KLF12, CARHSP1, LAPTM4B, RTN4RL1, TIMP1, IL9R, EFCAB12, LMNB1, TSPO, NRN1, TPBG, TMEM141, CD33, LPXN, EIF3L, BET1, PGK1, C1GALT1C1, NAMPT, PICALM, NDUFA1, RASA3, PIM1, IFI30, FAM124B, PGBD5, ARL5B, TMEM179B, RBM17, STING1, FBXO42, ADGRL3, PIP5K1B, LSM4, TRAPPC11, DBP, CTDSP2, RBM48, SEMA6D, MTCH1, SLC35E4, H3-3A, ZSCAN2, GDF9, C1orf210, OAS2, PYCR2, PVR, TXNIP, PIK3R5, DPH1, DYNLT3, COX18, ADD1, TREX1, IGF1R, HSPA2, ELL2, TNFAIP2, PHKB, RMDN2, RPL34, MCUB, GNS, NUDCD3, OTX1, SCGN, DDT, RNF144A, CLDND2, TAP2, ABCC3, YARS2, GLRX2, SYT11, PIK3R2, CCNE2, TRAFD1, DUSP6, MMP9, GGA2, SLC30A8, DAAM2, FAM184A, WDR44, PIP4K2C, RBMS1, CD53, OPTN, BASP1, PACSIN2, ANGPTL6, ZNF536, SNRPF, SPACA9, PHPT1, SMC2, LYPD6B, RHOH, TNFAIP3, LRRN3, SYCP2L, PAX6, TIMM8B, ITGB1BP1, ZC3H12C, PHF11, STOX2, CD74, TNNC1, CD86, TIGD2, DNPH1, ABCB1, TBX6, TRABD, FUCA2, CENPP, CLMP, NDUFAB1, RPS8, LRP11, RASGRP1, ZFAND2A, SSH2, MTNAP1, CYSLTR1, GZMA, TRIM21, ZNF248, SP110, NFIA, ADPRHL1, FHIP2B, JMJD6, ANKAR, PARP12, GABBR1, TTR, POLG, COQ2, RAD54L, GJC1, CALCR, SH3PXD2A, ATG14, TRMT112, SPOCK2, BCOR, PAPPA2, ERI1, H6PD, PLCB3, FNDC3B, WBP4, NOD2, RGS10, GRIA3, STAU1, DDX17, PLTP, CH25H, MRPS16, NEO1, EIF4E3, PTPRE, SOX11, ACTN3, ISOC2, UBE2R2, AMPH, LYPLA1, IL34, IL2, CLIC3, USH1C, CNP, S100A6, PSMB10, PELO, RWDD3, FBXO5, SLC9A9, FBXO11, NELFA, XDH, ZC3H7A, CUL4B, CC2D2B, CDV3, PLPP2, PPM1B, EXTL2, ACVR2A, PPCS, LZTR1, BAG1, PRSS12, SH3BGRL2, ZDHHC24, MCM3, ACY3, HAUS3, CAMK4, STK24, CEP55, PPIF, KLHL6, TTI2, LEFTY2, TK1, CTLA4, EMILIN3, SUCO, MRE11, EVI5, MYOG, IL12A, ABCA13, RRAS2, EGR1, SAMD3, PFKFB2, TNIK, NAV3, HS6ST1, LMNA, CYP4X1, NUP62, PDE2A, NUP50, RGS20, TRIP11, FAM174B, C9orf50, NAT10, DDX6, NOL11, SLC2A4, H3-3B, TBC1D8, ATP6V0B, LGALS1, CFAP298, TACC3
Column: 41467_2021_22975_MOESM7_ESM.xlsx-4_Genesets_used-Unnamed_71
Caption: the core eTreg cell genes, including BATF, CCND2, CCR8, TNFRSF18, and VDR, (Supplementary Data **4**)  Supplementary Data 4

Genes (320): MECR, IL18, MAP3K19, MLLT3, C12orf57, LUC7L3, CALCRL, RRM2, CFAP298, S100A11, CYP51A1, PSMB9, CEACAM20, PNN, RNF19B, CCDC50, GPR6, DUSP4, MRPS6, ZNF467, DPYSL2, ST3GAL5, FAM89B, BCAT1, KIF4A, HKDC1, AZI2, CHEK1, CAPN9, HAVCR1, ZC2HC1A, TNFRSF1B, PGAP6, UBXN11, ADGRE1, TINF2, ZCCHC14, MPG, HNRNPA0, IL12A, FCRL1, BCS1L, PRELP, SHFL, H3C7, SLC49A4, FCER1A, RCAN3, LMO2, TRIM54, BMPR2, LDAF1, TAP2, DNTT, TMEM14C, ZPBP2, LTA, FBXO32, SRSF8, RPL10L, GMDS, TAF12, VMA22, DCTD, USP28, CASD1, SYF2, CGGBP1, ATXN7L3B, CEP55, NEK1, COX10, TMEM120A, CUL1, IFIT1, PARP9, DPP4, ZBTB24, GPAM, CASP4, PPP2R2C, KLHL22, CCDC82, OAS1, MNDA, SFT2D1, PGM2, TEX15, PHB2, GSTZ1, CCT2, MDC1, FOXK1, CGN, ZNF18, IL21R, TUBB, ATXN7, SLC35D1, CABP2, LEMD2, TAS2R1, CDHR2, ATP5MC1, PITPNC1, ZNF808, RAB6B, PLA1A, TGFB3, UBAP2, SDC3, HYOU1, CTNND1, ATF6, IL16, TSGA10, RASSF3, TNKS, DNAAF9, INTS15, MRPS22, SAYSD1, TRA2B, ICA1, FDCSP, TXNRD1, RNF114, TMEM71, KDM5B, PRCP, CFL1, BPTF, SPNS2, ACOT11, CNN2, SMPD3, PSEN2, HASPIN, PCDHB11, CTSA, SH3GLB1, CCR9, SH3RF2, WDR70, IL17F, MRC2, PNO1, HBP1, TNRC6A, ARHGAP29, ELL2, CNNM3, NIPA1, TFPI, PTPN1, H3C11, EEF1A2, MOV10, EEIG1, CERS6, TRIM36, GLI3, THEMIS2, METTL6, IRAK3, NDRG1, RBM15, GPR146, C12orf56, CNGB3, F5, CD74, CELF3, CD2, KCNJ14, GPR15, ITGAE, C2orf68, CRABP2, SNUPN, JUP, PIM1, GRAMD2B, LYST, BCO1, HELZ2, ERI2, SH3BP5, RAB2B, CX3CR1, NKIRAS2, COL9A2, ZBTB8A, ODR4, TMEM170A, MAGED2, EOGT, CCDC3, EIF2B4, AFG2B, MDGA2, ABCE1, NAPSA, CHST15, HRH3, IDO1, ZYX, ACADL, NNT, DIP2C, NOMO1, LDHA, ATL3, MYBL2, ATP6V0A2, EXO5, UBQLN4, IL1A, TBL1X, MX1, CISD1, CD44, TMEM247, CTF1, UBIAD1, CCL2, TSPYL5, AREG, TBC1D4, YWHAQ, TMEM158, ASNS, PPFIBP2, NRDE2, ARHGAP6, CADM1, STK40, AP1S2, SESN1, COL9A1, TUBA1C, NIBAN3, IL2RB, CA8, NFYB, ACAA2, ATP5MG, IFI44L, TTC32, CCRL2, ETV5, SPOUT1, GGT7, SLC35B3, AKT3, SECISBP2L, FASTKD3, GPR155, IFI30, FEZ2, SHMT1, ABHD4, TMCO6, C2orf15, UBTF, RSAD2, ANGPTL4, CENPA, ZDHHC23, TTL, WNT16, PDZD4, TNF, UIMC1, AIMP1, COMMD4, MARCKSL1, TALDO1, NUP93, OASL, CNOT2, KIF22, PARM1, GCNT2, SNX7, CPEB3, IDH2, CYB561, LEFTY2, TRAK1, EPSTI1, TPSAB1, RPS21, WDTC1, IFIH1, NDUFAF1, BCDIN3D, TIMM17A, TPI1, RRAD, SLBP, CRBN, METTL24, ARHGAP24, ABHD15, YME1L1, ZNF474, TERB1, DUSP16, ISG20, WDR77, NLGN2, FZD2, NEDD9, UQCRQ, LAGE3, GOLT1A, DCLRE1A, SLPI, GIMAP7
Column: 41467_2021_22975_MOESM7_ESM.xlsx-4_Genesets_used-Unnamed_72
Caption: the core eTreg cell genes, including BATF, CCND2, CCR8, TNFRSF18, and VDR, (Supplementary Data **4**)  Supplementary Data 4

Genes (317): CHCHD2, GDE1, SLC39A14, CD177, HACD1, RRP15, NSUN5, UHMK1, ITPRIP, TBC1D14, CCL20, EVI5L, IGFBP4, PAICS, VIM, ANKMY2, ANTKMT, FEM1C, GRN, CA13, MAPK13, PKIG, CD96, SLC12A6, CGRRF1, N4BP1, NAGA, RPL38, GSTM3, SOCS2, SIRT1, CDKN2A, ZNF410, TIGIT, CCRL2, S100A11, CCNL2, MED20, DTX4, USP36, HIPK2, CREB3L3, TRABD, PRDM1, PACS1, BCAS2, AIFM2, TERF1, ZNF503, STAG1, NOP53, JAM3, CD86, DNAI4, GRB7, DAP, SYT11, IFIT3, ID3, SPMIP4, RAP2A, BGN, TENT5C, MLX, C6orf136, NOTCH2, IL36R, PDE5A, DNAJC6, CFB, GPX1, EBI3, GIPR, EFR3A, TBC1D32, PAPLN, SLC25A37, CAPG, RPL35, TPR, ITGAV, EGLN2, CTSC, BTBD1, BUB1B, NUP107, CSNK1A1, PAGR1, KDM4A, C1orf141, TM2D1, NTPCR, DISP1, RAMP3, TIMM17A, GSK3B, PLA2G15, THBD, GNS, MRPL45, DPAGT1, HLCS, HMGA1, P2RY13, IL10RB, RBM4B, LMO3, PRSS58, GPR179, GIMAP4, RAPGEF4, MYBL2, ZNF396, DCP1B, CRBN, ZNF292, SEMA6B, DUSP16, PER1, TBC1D12, DCUN1D1, DNAAF5, KLHL28, N4BP2, MAPK1IP1L, MYO1F, MOV10, IDI1, IZUMO1R, CCDC180, ASPRV1, RPTOR, TOX3, ZFP36, GSR, FBXO17, TMED8, SDC4, TRIM36, DENND6B, IL18R1, FBXL22, CNTN4, CENPN, PNPO, C1orf162, SH2D2A, SLC52A1, NUAK2, C1QBP, COMMD4, RAB40A, SNRPA, CSK, SFT2D1, EIF2B3, ICOS, FAM174B, MIF4GD, RPAIN, TSPAN4, IQGAP3, BCL3, INTS7, C18orf54, RAPGEF6, DUSP3, HLA-DQA1, VASH1, AMPD2, H1-2, CRIM1, CACNG2, CHD7, MOGAT2, ZMYND8, C1R, SP4, DAP3, L1CAM, ZNF608, C9orf40, EEF1G, ICAM1, EZR, FOXK1, MAB21L1, IER5L, RACK1, PPA2, UBE2J1, ANKRD29, MOB2, KDM6B, FSAF1, MITF, RAB6B, TWSG1, ARHGAP11A, STOML1, SPAG1, IRF1, SEMA7A, ARPP19, EIF2AK2, CD55, C8B, ORC1, CABP2, SEM1, FAM8A1, CST3, NAA60, GBP2, ZEB2, AATF, PTGS2, CYTH1, SYPL1, TOB1, GSN, FYRD1, SNCA, PRKCSH, POLE, C2orf68, GSTO1, FLCN, PFDN6, CDK12, ALDH1A2, GPN3, FBP1, CUL9, DDX24, SAE1, STARD7, EHD3, POF1B, SERPING1, PCDHA3, H2BC9, CCR9, CTSS, TUBA1C, CCDC15, F2R, DNAJC9, COL12A1, KLF3, PFDN2, CARNS1, TLR4, ALPK1, NEIL3, MPHOSPH10, ARHGAP20, MED8, CASP1, CDCA7L, TLX1, PTBP3, ARSB, FABP3, CACNA1A, BRINP1, CAPZA3, BTLA, IRF3, GGT1, GALM, TSPAN13, MELTF, USF3, ACADSB, PEMT, UHRF1, MCOLN3, LRTOMT, EMC4, TMEM223, PLS3, ZUP1, ID2, LIG1, RALB, ATP6V1E1, MAML3, RFX7, CLCN5, KBTBD2, TMEM41B, TMT1A, FAAP24, TRIM10, CD7, RIGI, TMEM89, RAB3A, NXF1, CARS2, PRLR, AQP4, CELSR1, MKRN1, SAPCD1, GLIPR1L1, C20orf141, TMEM260, STYXL1, SLC18A3, SMARCA2, KAT14, GFPT1, AGA, ACP3, HMGA2
Column: 41467_2021_22975_MOESM7_ESM.xlsx-4_Genesets_used-Unnamed_73
Caption: the core eTreg cell genes, including BATF, CCND2, CCR8, TNFRSF18, and VDR, (Supplementary Data **4**)  Supplementary Data 4

Genes (316): FAM53B, INPP5F, FRYL, STAP1, FAM167A, STRA8, MCTP2, SCML1, KDELR2, PLXND1, URM1, RNPEP, CRTAM, TAP1, TEX12, BORCS8, ASRGL1, HYOU1, GXYLT1, RGS1, SLC25A22, TPMT, SNX9, KIF3B, PSMA6, ZBED2, RNF17, OPN3, ZNF331, ELK3, SIRPG, CDC14A, TARS2, SGMS2, TUBA1A, ACACB, CYCS, CRYBG3, PRKACA, STK4, GPX1, YWHAQ, GRK6, EPM2AIP1, PATJ, GSK3A, AMPD1, FAM241A, MSRB2, SHF, PLK3, GNG12, GPR68, TBC1D2B, TRIM59, PANK1, CYTH2, GM2A, ALDH3B2, PIM2, GADD45A, KRT19, SLC9B2, ARAP2, CUTA, FOXM1, IBTK, FAM131A, MYO15B, RGL2, PPP1R16B, RNF43, ACKR3, MTCH1, PTPRA, WDHD1, NR4A1, ASNSD1, FAM149A, ID2, TNFRSF4, NRP1, TANK, CD1D, FOXI3, FBRSL1, ZFP36L1, RNASEL, ALDH3A2, TRPM3, RBL1, GLCE, ACAP1, RELB, THOC7, SLC2A6, ZNF329, CPQ, IL12A, FBXO45, SETD4, CLCF1, PCDH10, KIF16B, TNFRSF8, TMED6, CD274, CD207, PLAAT3, ATG13, CHCHD3, SIRPA, C8G, CD160, DDI2, MGAT4B, HS3ST4, NHEJ1, RGS3, RPL30, FRAT2, PADI2, RHOBTB2, GPR12, TEX2, CISD1, SLFN12L, C2orf15, CFAP418, COL6A1, GNAS, KAT2B, SNRPF, KRT80, IL36R, NCAPH, C5orf15, TCAF2, DUSP19, AKAP6, RNF19B, ACSS2, NDUFA9, PANX2, ZNF219, ANTKMT, PRICKLE1, GLUL, NRSN1, SLC10A6, PMF1, FRMD8, TNFRSF18, CDC42SE1, SLX4, EXOSC3, ECEL1, ZGRF1, ARL5B, CALU, CANX, SLC22A7, JTB, MX1, ITM2C, EMB, DRG1, TACC2, ARHGAP27, CNTNAP1, KLF13, THG1L, SLC4A11, CLEC1B, VPS54, HDAC5, CRTC3, KLK12, POLR1C, RHOH, TMEM70, SCML4, HAVCR1, KMT5B, CD7, SDCBP, MAN2B1, TINF2, GAS2L1, BIRC5, EXO1, ATP2B1, BIN1, XCL1, TPR, S100A8, METTL9, TRIM5, MATN4, CAMK2A, CACNA1A, FAM227B, CDK8, EBI3, USP53, PRR14, AGTRAP, HOPX, RGS7, CYP11B2, CCDC28B, CCDC184, RBM33, TAPBP, TTC13, VRK2, CCR2, HOXA1, BMP3, NFRKB, OBI1, NMI, MAGEH1, PHTF2, TLR7, AGO1, THRB, TUBB2A, GPR179, SVIP, SMARCA2, PLSCR1, PIP5K1B, SGK1, RHOQ, SLC35D1, C1orf21, USP49, ARF1, ACOX1, CYP7B1, PGP, MAGED1, JMJD1C, RRP15, KLHDC10, CACNA1G, GIMAP5, PRR23B, IPO9, NEK3, ARHGEF12, CIBAR1, TRAK1, SELP, SLC35H1, VCP, AASS, COQ5, GAR1, MTRF1, CAMK2B, FKBP1A, PHC3, YOD1, KLHL42, MORC3, TRIM26, LTB, KRT14, MASTL, PCNP, SUOX, LRRN1, TMPRSS11A, H2BC14, PDLIM4, PRSS36, INPP1, NPPC, RASSF2, KIF5C, BDH1, RANBP6, H4C6, KLHL40, PPP1R15B, RPL3, RAD51AP1, PUS7L, RUVBL2, PTPRB, CYTH1, CRYBG1, PLEKHG3, SORBS3, PPIA, TMEM86B, RETREG3, TIMELESS, UQCC3, C19orf38, NDC80, AR, DEF8, ANKRD2, FXYD6, MRPL18, ARHGAP45, NCOA2, LCE2B, FURIN, COL20A1, UNC5C, COQ7, XKRX
Column: 41467_2021_22975_MOESM7_ESM.xlsx-4_Genesets_used-Unnamed_74
Caption: the core eTreg cell genes, including BATF, CCND2, CCR8, TNFRSF18, and VDR, (Supplementary Data **4**)  Supplementary Data 4

Genes (320): LBH, TMEM161A, PLXND1, RTTN, CSN2, EGLN1, TPMT, SNX4, KARS1, SPN, ALPG, POLR1G, PRC1, PPM1D, TAPBP, TMEM203, RAG2, SF3A2, DEPDC1, TARS2, CASP1, SLC25A33, STK4, ARHGEF17, DNAJC3, EDEM3, RBM6, CEBPZOS, PHF20L1, RNF19B, EIF4EBP2, SIPA1L1, CHEK1, SUN1, ORMDL1, TPD52, WDFY1, TNFRSF1B, RAB12, COPS4, BCL2A1, ITGAE, C1QB, SYNPO, GNB5, TRABD, WNT3, CC2D2B, PRODH, CCR5, PDXK, TYK2, M6PR, ARHGAP20, CPSF4, CXADR, D2HGDH, TMEM132A, PCBD1, ANO4, NCKAP5, MZT1, TNFRSF18, RCC1L, ICOS, IFIT5, ARL8B, ADD3, TYROBP, PAICS, FAM193B, BTC, TAF4B, CKS1B, CA6, NLRC3, JUND, GATD1, H3C6, SCMH1, DPP8, SEC14L1, AK3, KRT6A, HERC1, CDKN3, PPIC, PLXNB2, KRT78, ACO1, TREX1, KDM7A, ATPAF1, C4orf36, MIS12, KCNC2, FAM78A, B3GNT5, CA8, IGFBP2, CLDN7, BMP10, BLTP2, PPP2R2C, GLCE, PARD6G, LMNA, TPI1, PTGER4, FOXD2, PLPBP, CFHR1, TNFSF8, GOLGA3, CDT1, PCTP, TMA7, DAP, TRIP11, ARHGAP36, KLHL9, WDR48, BPNT1, LTA4H, MT-ATP6, CIB3, DDX20, ARFIP1, TRIM45, IRF1, SIPA1L3, SDHAF1, LAMC1, CALCOCO2, STON2, UBL4A, PDE6B, GOT1, KLHL25, SH3BP5, H4C3, NNMT, FUCA2, GOLGA4, SDF4, CILK1, ENC1, DYDC2, PPM1G, WLS, MBP, TUBD1, ARL13A, EXOC8, TMEM71, CARF, AP2B1, CD83, TEX11, SEMA4A, KDM1A, HASPIN, XRCC4, DENND5A, A4GALT, NR2F6, PRICKLE3, RPL31, PUS3, FLT3LG, CPM, TMEM18, FAM171A1, BCAT1, CDKN1A, MRPS12, RAB3GAP1, BAZ2B, FBLN7, ASB6, TMEM242, SPSB1, TMEM156, KDM2B, PSEN2, MMP13, ZC3H12C, STAT5A, LGALS8, NUDT4, NDRG4, AMZ2, IL10, SCPEP1, PLEKHG3, SEMA3G, SAT2, OAT, CLK3, EZH1, PRRG1, NPAS2, IKZF4, HNRNPL, CACNG7, THBS2, GABPB2, ZRSR2, PIK3IP1, EPAS1, ALG14, CCNE1, CYB5R3, CALCA, F3, MMP28, SAG, DHRS3, SLFN12L, UBR5, TMEM208, STAC3, CD7, ICAM1, LAP3, RTP4, KRT33A, CYP4V2, TIMM17A, STK32B, CCNA2, VSTM2B, CSTF2, CNP, TDRKH, PRPF6, TUBA3C, LAMP3, S100A11, TNFRSF9, METTL8, ETV7, CASKIN1, CSF2, ZFP69B, CXCR3, FUCA1, QRICH2, GATAD2B, ATM, SEC16A, ETFB, COL24A1, OVGP1, LYRM4, FABP3, PLEKHA5, QPCT, ATG10, EBNA1BP2, GSTO1, ARID3A, CNTNAP1, PRKCSH, EIF4E3, ARL5B, DNPH1, EEF1A2, H2BC18, EHD4, MRPS18A, INHBA, ID2, NR4A2, JOSD2, LAG3, SACK1D, BST2, BORA, PCGF6, FBLIM1, GGPS1, ATRX, INSYN2A, CA5B, ARHGDIG, IL12RB2, ACTL6B, SLC48A1, QPRT, GMPS, AMMECR1L, ADGRE5, NEFM, FXYD1, HIRIP3, POLR3G, RGR, NOL11, ARID5B, TCEAL8, PPIB, PTPN5, PLSCR1, PKMYT1, PTPN13, CSF1, EPC1, TKFC, PTPRC, ARHGEF4, PRF1, NARF, TEX2, COPE, ARHGEF18, LRCH3, HLA-C, BHLHE40, PUS7L
Column: 41467_2021_22975_MOESM7_ESM.xlsx-4_Genesets_used-Unnamed_75
Caption: the core eTreg cell genes, including BATF, CCND2, CCR8, TNFRSF18, and VDR, (Supplementary Data **4**)  Supplementary Data 4

Genes (318): RHBDF2, MBD2, CREM, PRNP, AP2A1, ADD2, DDX50, RNF26, SNX10, NMT1, STAT6, GLRX, RNF19A, BCL2L1, TTI2, FXYD5, MAPK12, GMCL1, TMEM175, BUB1, PCSK6, SYDE1, PSMD14, PMEPA1, ACKR3, TNFRSF13B, CNTN3, GABARAP, RNF114, IFI30, CEBPA, DARS1, SLC15A3, VNN1, BRD8, GPX4, GALNT3, MGST2, ST6GAL2, DOCK6, YES1, RBP7, MICAL2, KDM2B, P2RX4, SOSTDC1, GCNT1, POLR2J, POU2F1, FMO2, GPR15, C8G, RBMS2, TMEM139, MT1X, MARS1, PHF23, LDLR, NSA2, CCL4, SEPTIN2, H1-2, TRAF2, DUS3L, CHI3L1, CDK6, NEK2, CEP57L1, GYPC, ABCB6, MARCKS, GLB1, CMC2, RBBP8, RAPGEF6, SNTA1, TP53, MAP7, TLK2, B3GNT7, SNX19, ATP5MC2, BPIFB3, APPBP2, TP63, B2M, APLP2, ANKRD6, CALCA, PTPN1, UBL4B, TRIB1, EEPD1, FNDC3A, TCERG1, TNNT3, UBAP2, RRM1, NTAN1, BAAT, TMEM63A, FAM217B, DIO3, PLEKHA5, SANBR, MAN1C1, PECAM1, TAPBP, RPL39L, DENND4A, SYS1, ARHGEF3, EHD3, LBH, RAPH1, CDYL2, CEP68, SGO2, IPMK, NELFE, RGS2, PSMD8, LAIR1, GNPDA2, TRIM21, PRKAR2B, KRT8, SLC44A1, MOCOS, CMTM6, PPP4R1, SAMHD1, RRAGB, IGFBP4, MT-ATP8, GADD45G, PARP12, YWHAG, SUPT4H1, GPR141, HEY1, HMGN3, CLCA1, CDC45, PNPLA2, HIP1, ZSWIM1, IL10RA, GSTK1, EHD4, DFFB, ROR1, GSTA4, SMARCD1, CREB3L2, THOC6, ZNF846, ARPC1B, PTTG1, TRIB2, DPP10, CASP4, CRLF2, UCP2, PRC1, NFATC1, CCR6, JMJD1C, TRAPPC4, RABGAP1L, IPO9, KCNK1, ZNF445, ATXN1, NUCLEOLIN, PIM1, RNF149, TAC1, ECE2, RAPGEF4, HPCAL1, SMAGP, ETFA, DSP, SPESP1, TECTB, TMEM216, ITGA1, GPAT3, HBB, OAS2, SLC12A9, TMPRSS6, RBCK1, CSF1, EML2, GPX3, CKS2, DDB1, JDP2, PDGFA, SALL2, MAP4K3, HOMER1, PML, CD93, PPP4R2, NFE2L2, HSD11B1, AGO2, PFKFB1, GPR146, SP110, TSHZ3, SLC18B1, ARHGAP39, DEXI, SH2B1, CP, BEX1, RHOF, LAMC3, PEG10, CLGN, RIPOR2, ALOXE3, ATP2B2, PAXX, B4GALNT1, NDUFA13, PIPOX, CALHM6, PHC2, CHRNA7, CD5L, AKIRIN1, IL10, MARF1, SPMIP10, ARHGAP15, PLEKHM2, LIPC, HADHB, ANGPT1, GAB2, ZDHHC23, HK2, FOS, SSR1, RPL3, CAMK1D, KLRG1, LMO2, PLEK, CAD, TGFBR3, NRAS, LBX1, MTHFS, TMEM51, GRIN2D, GRM7, BUD31, PDLIM5, LEPROTL1, CXCL13, IL12RB1, PI15, BMP6, COQ3, ARL5B, TDRD7, PGM2L1, CABLES1, NCMAP, SWAP70, TP53I13, TXLNB, ADPRM, PSMA6, TMEM74B, CD320, MESD, C9orf85, SPACA3, SLC35D2, PPIE, TIFAB, NBR1, WDR13, CRAMP1, UNC93A, USP6NL, ADCY6, ELF4, ATP1B3, TFF2, BFAR, HLA-G, ZGRF1, CORO1C, DDHD2, COPA, KDM5D, FOXA2, RGS9, GBP4, ASPM, TP53BP2, NCAPH, TBC1D19, PRRG4, PLEKHM3, UNC13A, NDUFS7, IFIH1, SIX3, RIGI
Column: 41467_2021_22975_MOESM7_ESM.xlsx-4_Genesets_used-Unnamed_76
Caption: the core eTreg cell genes, including BATF, CCND2, CCR8, TNFRSF18, and VDR, (Supplementary Data **4**)  Supplementary Data 4

Genes (315): ABLIM2, AKAP12, ARHGEF6, TESPA1, BCL2L15, CYP26B1, BCAS3, PCNP, NIBAN1, TMEM119, SERBP1, SEC23IP, CNRIP1, FBXO32, SORBS1, FBRSL1, UBR1, MT-CO2, PLCG1, UBD, CMTM6, C2CD4B, CCL4, THRB, HJURP, POLR3B, NDRG2, APPL2, APOL1, PSME1, CCNY, KIF5C, ATOSB, CACNA2D4, SKOR1, SLC1A2, RPS10, TOP3A, CCL25, ATP5MC2, GALNT3, ANLN, GSR, RAB15, TMEM126A, PHLDA1, DEPP1, MORC2, STX7, ARIH2, SIX6, GOLGA3, SANBR, SLC9A9, SPAG5, DNMT3L, GPR18, TBC1D4, TNFSF10, MFSD6, CTCF, MOV10, MYOZ3, SEMA4F, FBXO34, MSL1, EPAS1, CDK8, TP53I13, ZNF623, CTU1, GUCA1A, NEIL3, MFHAS1, FAM111A, SNX32, NDNF, PTGS1, CORIN, LGALS3, RELL1, GINS1, GRM2, HAUS6, IL16, ZNF442, PROCR, RGL1, ATP5MG, NUP210L, ELAVL1, LGALS9B, CD27, CRIP2, FLVCR2, DDRGK1, GPR83, SLC45A3, NUP93, G3BP2, ATP2B1, RNF103, RASSF10, PLA2G4F, FBXO5, GALE, UHRF1, NME6, LRRC8A, ZNF217, CPM, LMOD1, PHYHIPL, TOR1AIP1, IGF1, ETFBKMT, RNF167, ZBTB18, DSCC1, LIG1, PTPN11, SCMH1, TSC22D1, ACSS2, PSMB1, HLA-DRB5, CD200, ATG4C, SMNDC1, SMPDL3A, ZFTA, SLC22A16, MAP3K11, ABHD15, CALM1, PDSS1, INS, CAMSAP2, BRDT, SAMSN1, CACNA1G, MOB4, LTBP3, CTLA4, DCAF10, ANKRA2, AGRN, PNMA1, TSNAXIP1, CDC123, CENPK, SLC7A5, SLC25A48, B4GALT7, C1QB, RPL24, ASB1, SF3B5, L1TD1, TNF, DGKZ, RBPMS2, VPS8, BAG1, KCNE4, GINS2, RRAGD, DGAT1, TDRD7, TAX1BP1, LENG9, ATP5PO, DRAM1, KPRP, GNG5, GRID2, PCMTD1, TBX21, VIM, EMP3, RAB27A, CKM, RASGRP2, GPC1, C1orf159, GUCA1B, EVI2B, EME2, ITGAE, STYXL1, JAM3, PIGK, UTP4, FAM216A, KCNJ2, GPR65, ECHDC3, TMEM158, CD19, CARD19, PRKAG2, NOP2, ADAMTSL5, TRPC4, UCKL1, ETV3, NCBP2AS2, PRICKLE1, CTRC, GPR31, LGALS4, FLCN, BAAT, TSLIG3A, IFI30, FOS, CAPN15, PTPN6, SEPTIN14, B3GNT5, GAS7, MFSD1, HFE, XRCC1, ATP6V0E1, MMGT1, CERS5, ZFP69, GTSF1, NT5E, SEPTIN6, SCRN1, RNF26, SMAD3, NXF2, ABHD17C, RNF19A, PLEKHF2, PRMT3, DNAJB8, FAM20A, ECI2, TRIOBP, HIP1, GSPT1, SLC35A4, BTG3, NRP2, SELL, PCDHA3, RFC3, ARHGAP39, MAD2L1, SAR1B, RAB40B, PPP1R2C, MAN1A1, HMGCL, ALPL, LGMN, NIPA2, MYD88, TBC1D32, PLXDC1, RARS1, SERPINC1, AGT, PLK1, TET1, RGS17, FAM170A, LTA, ADM2, UPP1, CAMK1D, GCNT1, DHRS7, SLC16A6, REEP5, RASGEF1B, KIZ, ZFP36L2, IFIT3, AP3D1, TSPAN14, CHST12, NDUFB3, METTL9, ETV5, GADD45A, ELOVL7, IL18, TNKS2, TRAF4, ENTPD1, SCN2B, OPTN, TXNIP, GLRX, GALNT4, TEF, ZCCHC8, TMEM71, PRKG1, PKP4, PAK4, GJC2, TMEM89, PM20D2, USP25, TSSC4, CFAP43, TMPO, SERINC2, HLA-E
Column: 41467_2021_22975_MOESM7_ESM.xlsx-4_Genesets_used-Unnamed_77
Caption: the core eTreg cell genes, including BATF, CCND2, CCR8, TNFRSF18, and VDR, (Supplementary Data **4**)  Supplementary Data 4

Genes (321): PINK1, DFFA, ACER2, ATP5PO, TNFSF9, TMEM102, CAMSAP2, CA8, NEK2, DDX6, GGNBP2, AKAP7, LEPROT, FOXJ2, NLRP6, DUSP10, COTL1, CFL1, DNAJC19, ETV7, RPTOR, PCDH17, MRPL48, DCP1B, MAD2L1BP, NR3C2, HSDL2, SLC35A5, BBS5, ATP6V0E1, MAP3K20, BAZ2B, PRKAG2, ADAM12, AIG1, COQ8A, ANKRD13D, PARP8, EIF3E, ZNF214, H4C3, TMEM86A, TAOK1, SRR, FAM171A1, AMMECR1, ROCK2, SEPHS1, MBP, FNTB, RGS14, BTNL3, HGSNAT, FRMD4B, CUZD1, COX17, ZDHHC18, CDC7, PTPRA, SNRNP48, TAX1BP3, LLPH, SHMT2, FCGRT, ZNF770, UBIAD1, B2M, UMPS, DMXL2, ABCC3, PHLPP1, RNF180, PILRA, ZNF157, LY6E, PPP2R5D, UGGT1, IL36A, CIB4, MYOZ3, CA9, SBDS, MAPKBP1, PATL2, TMEM176B, GPM6B, DDX24, MLYCD, ADA, GALNT12, ABCC8, ANKRD46, FAM241A, TM7SF3, CPT2, NRP1, ARHGAP6, RIOK3, THEMIS, NCKAP1, DHCR7, UBE2L3, RAB42, PML, ADSS1, ATP1B1, ZFYVE16, PRNP, PMF1, CMTM3, PPP1R13B, IFT57, MANF, CD300E, ARLN, PCDH20, MAPK12, TUG1, GALM, ZNF839, CD63, SNX31, RFC3, TOMM70, SFXN1, ANKRD12, PLEK, BRIX1, PRKRA, IKZF4, PCYT2, EPCAM, CREB3L4, SURF2, LZTR1, PEX10, NOL10, YPEL2, GNG2, TMEM126A, GPR160, TP53, CASP7, RGR, CLNK, FMNL2, P2RY14, TOMM40L, CCT5, METTL17, PLAAT4, CACNG7, PDCL3, MCU, AVEN, RING1, CASKIN2, UAP1L1, SATB1, SLC35F2, CCNG2, REEP4, MIER3, ZNF428, KCTD6, DCUN1D5, GPATCH4, RPL27, LAP3, POLDIP3, SLC25A5, MAP3K5, CAT, GNAI2, PSMD11, MCHR1, JAKMIP2, TMEM121, ZNRF1, TMEM181, CSPG4, VPS26C, CEP89, ARMC7, RNF213, ASAP2, MYCBP2, TMEM167B, HINT1, HOXA1, FILIP1L, PIGY, BAG4, ETF1, SECTM1, UBE2A, CCL3, NOP56, VIPR1, PLA2G15, WDR5, BCOR, PDE9A, THBS2, SMPD1, SLC7A5, TUBB2B, SEMA3G, HTRA4, GCNT3, KIF9, STXBP3, PIMREG, HPS3, CD27, RUNX2, PACS1, HELZ2, TRIP13, UXS1, ERI1, RAB39A, SH2B3, CAPZB, CCS, NUP62, ASAP1, LGALS3, ACOD1, CD81, PTPN13, DZIP1, ACVR2A, KLF3, OLR1, SBF2, NDUFA8, STAMBPL1, CCR2, GOLGA4, MOB4, HOOK3, UTP11, APOBEC2, GRK6, GTF2H2, NRP2, OARD1, CDKN2D, EMC8, ALOX15, PTP4A3, HECTD2, ABCB9, BUD31, VAX2, WASHC3, PHF20L1, GALE, SCN1B, PPP1R26, ITCH, GGT1, GLA, CFAP68, SNAP23, WARS1, TBC1D1, TOP3A, E2F8, SLC25A3, FSTL4, MALT1, TNFRSF9, MARCKSL1, OXSM, ASXL2, FOS, IFI27, DAP, RAB11FIP2, ANXA4, RHOBTB3, TIMP2, ABCG1, GBP2, GNG5, FIBP, CXCR4, NXN, FOXE1, GCNT1, SH3BP5, MRPS24, SAP30BP, BCL3, MITD1, ERP29, BAG5, ADD3, PIPOX, CPQ, GNAQ, HCN3, ZNF627, SLC12A9, C4orf36, CCDC126, CHIT1, ISY1, TMBIM1, ABRACL, ASF1B, SFR1, ANG, MT-ND4, MEA1, SPOCK2, ZWINT, SPTLC2, RNF167
Column: 41467_2021_22975_MOESM7_ESM.xlsx-4_Genesets_used-Unnamed_78
Caption: the core eTreg cell genes, including BATF, CCND2, CCR8, TNFRSF18, and VDR, (Supplementary Data **4**)  Supplementary Data 4

Paper: PMC8113485 (part 7 of 23)
